Source: Rummagene, which extracts columns of genes from supplementary tables. Genes are given as human symbols even where the study used another organism, and not in the table's order.

Genes (13): DXO, EXTL1, EDDM3B, FBLN2, IGF2R, KIR2DL3, IL6, MICB, CFHR5, TOP1, LTA, TNF, KLRK1
Column: v1.xml-Table_2-Proteins; 13148_2026_2212_MOESM2_ESM.xlsx-S4_STEP2-Table_S4_Causal_Associations_between_2_619_Circulating_Proteins_UK_Biobank_and_Cerebral_Atherosclerosis_Step_2_Analysis

Genes (7): DXO, KIR2DL3, MICB, LTA, CFHR5, TNF, HLA-E
Column: v1.xml-Table_3-Plasma_proteins; 13148_2026_2212_MOESM2_ESM.xlsx-S5_STEP3-Table_S5_Effects_of_Circulating_Proteins_on_Ferroptosis-Related_Proteins_Step_3_MR_Screening

Genes (159): SIRT3, P4HB, IFNA2, CA9, IFNA4, PGRMC1, ADAM23, IFNA16, STAT3, PPARA, POR, IL1B, TFRC, CFL1, ADAMTS13, HSF1, BRDT, ECH1, ATG7, HRAS, ABHD12, ASAH2, PROK2, TIMP1, ALOX15B, MAPK9, PARP16, IFNA10, EGFR, TFR2, TNFAIP3, PGD, SMPD1, LONP1, RARRES2, PIEZO1, BECN1, OSBPL9, SAT1, MAPK14, FXN, BID, TXN, ACVR1B, AKR1C3, IL6, TYRO3, CIRBP, CYB5R1, DECR1, ACADSB, HMOX1, GSTM1, VDR, ENO3, GLRX5, FURIN, GCH1, NR5A2, CHP1, ADIPOQ, DPP4, IDH1, NQO1, CBS, HIF1A, NR1D1, LGMN, GABARAPL1, ELAVL1, FTMT, NR4A1, AMN, SNX5, TGFB1, MIOX, PARK7, PARP1, ENPP2, SIRT2, ATG5, BRD4, ATG3, MYB, GDF15, G6PD, KEAP1, RRM2, PRDX1, FH, DNAJB6, BACH1, FLT3, SNX4, IFNA1, BRD2, LIFR, MAPK3, MEF2C, HSPB1, PTPN6, MAPK1, ARF6, TRIB2, PIR, MAP1LC3A, LCN2, SLC3A2, PRDX6, NR1D2, FABP4, BRPF1, RB1, PRKCA, CISD2, CISD1, CDH1, MUC1, HMGB1, FTL, PTEN, COX4I2, DPEP1, TLR4, BCAT2, DLD, JUN, IFNG, TP53, PARP11, SNCA, GJA1, CP, PEBP1, HSPA5, CDC25A, IFNA6, IFNA7, CDKN1A, DDR2, CYGB, IDO1, GSTZ1, IFNA21, CTSB, GOT1, TF, MDM2, CD44, SQSTM1, NDRG1, AKR1C1, IFNA5, IFNA14, MDM4, GABARAPL2, MAPK8, ACSF2, SOX2
Column: 13148_2026_2212_MOESM2_ESM.xlsx-S1_pQTL-165-Table_S1_pQTL_Instruments_for_165_Ferroptosis-Related_Proteins_Icelandic_Cohort; 13148_2026_2212_MOESM2_ESM.xlsx-S14_Strength_of_pQTL-Table_S14_Strength_of_pQTL_instruments_for_MR_exposures_nSNP_mean_F-statistic_and_minimum_F-statistic

Genes (5): KIR2DL3, HLA-E, FTMT, MICB, LTA
Column: 13148_2026_2212_MOESM2_ESM.xlsx-S8_Primer_sequences-Table_S8_Primer_sequences_used_for_quantitative_real-time_PCR_RT-qPCR; 13148_2026_2212_MOESM2_ESM.xlsx-S14_Strength_of_pQTL-Unnamed_9

Genes (7): FTMT, HLA-E, MICB, LTA, KIR2DL3, MDM4, BECN1
Column: 13148_2026_2212_MOESM2_ESM.xlsx-S9_Sensitivity_Pleiotropy-Unnamed_1

Paper: PMC13700353
